Source: Rummagene, which extracts columns of genes from supplementary tables. Genes are given as human symbols even where the study used another organism, and not in the table's order.

Genes (40): CCDC50, OTOG, CACNA1D, SALL4, CLRN1, CDH23, TECTA, OTOF, GIPC3, WFS1, TYR, SLC26A4, ABHD12, TRIOBP, RPS6KA3, FAT4, PCDH15, COL4A3, TNC, WHRN, PDZD7, ADGRV1, PTPRQ, AMER1, PEX1, COL9A1, LAMA3, LOXHD1, OSTM1, KARS1, MYO15A, NLRP3, USH2A, DNAJC3, GJB2, MYO1E, TSPEAR, DCHS1, ERCC6, PAX1
Column: Table_2.docx-0-Gene
Caption: mutations was confirmed with the hearing phenotype in these family members by Sanger sequencing (**Supplementary Table 2**)  Click here for additional data file

Paper: PMC9772003
